Paper: PMC10245809
Gene lists read by software from the paper's tables and supplementary files (Rummagene). Names were converted to human gene symbols, whatever the organism studied; row order is not kept.

Column: media-6.xlsx-16_h_p_i-Gene_Symbol
Caption: and chromatin remodelers, together with five other PfAP2 DNA binding proteins (Fig. 4h,i and **Supplementary Data 5**)
Genes (235): ABCB4, ABCE1, ADA, ADSS2, AHCY, AIFM1, AMT, APOA5, ARF1, BCKDHA, BCKDHB, BDP1, BTF3, CCL19, CCL4, CCT2, CCT3, CCT4, CCT5, CCT6A, CCT7, CCT8, CDC5L, CELF1, CELF2, CETN2, CHD1, CLC, CNOT4, CNOT9, CPPED1, CS, CSE1L, CYP19A1, DBR1, DBT, DCP2, DDX19B, DDX39B, DDX5, DDX60, DHODH, DHX15, DHX57, DHX9, DKC1, EDF1, EFTUD2, EIF3A, EIF3B, EIF3C, EIF3D, EIF3E, EIF3F, EIF3G, EIF3H, EIF3I, EIF3L, EIF3M, EIF4A3, EIF4G1, EIF5A, EPS15, ERH, FH, FLNA, FLVCR2, GAK, GAPDH, GBP2, GCH1, GCN1, GLS, GPI, H2BC21, HDAC1, HM13, HMGB1, HMGB2, HPRT1, HSP90B1, HSPA1A, HSPA2, HSPD1, ISYNA1, KAT2A, LCMT2, LSM3, LSM7, MBOAT2, MCM2, MCM3, MCM4, MCM5, MCM7, MDM2, METAP2, MORC1, MSH6, MT-ATP6, MT-ND6, NAB2, NCBP2, NFS1, NOP56, NOP58, NPLOC4, NR2E3, NSF, OAT, OLA1, PABPC1, PABPN1, PAIP1, PARK7, PDX1, PGM1, PHB2, PNP, POLR2A, POLR2B, POLR2C, PPEF1, PRMT1, PRPF19, PRPF6, PRPF8, PSMC1, PSMC2, PSMC4, PSMC5, PSMD14, PTBP1, PTGES3, RAB18, RAB2A, RAB6A, RACK1, RAN, RANBP1, RAP2A, REEP5, RFC1, RFC2, RFC3, RFC4, RPA1, RPL19, RPL21, RPL23, RPL27, RPL28, RPL29, RPL3, RPL31, RPL32, RPL34, RPL35, RPL36, RPL36A, RPL37, RPL37A, RPL38, RPL4, RPL5, RPL6, RPLP1, RPN1, RPN2, RPS10, RPS11, RPS12, RPS15, RPS16, RPS18, RPS19, RPS2, RPS21, RPS24, RPS25, RPS26, RPS27, RPS3A, RPS4X, RPS9, RRS1, SDHA, SDHB, SDHD, SEC24A, SEC61A1, SEC63, SF1, SF3A3, SF3B1, SF3B2, SF3B3, SF3B6, SMARCA1, SNRNP200, SNRNP40, SNRPA, SNRPD1, SNRPD2, SNU13, SPC25, SRP14, SRP54, SRPRB, SRSF12, SRSF4, STK3, SUB1, SUCLG1, SUMO1, SUPT4H1, SUPT5H, TCP1, THOC2, TIMM44, TKT, TOP2A, TRA2B, TRAF3IP2, TSN, UBC, UBP1, UFD1, UPF1, UQCRC1, UQCRC2, VCP, WIPI1, WNT2, WTAP

Column: media-6.xlsx-40_h_p_i-Gene_Symbol
Caption: and chromatin remodelers, together with five other PfAP2 DNA binding proteins (Fig. 4h,i and **Supplementary Data 5**)
Genes (192): ABCE1, ADA, ADSS2, AHCY, AK1, AMT, AP1M1, APEX1, APOA5, ARF1, BCKDHA, BCKDHB, BDP1, BNIP1, BTF3, CCL4, CCT2, CCT3, CCT4, CCT5, CCT7, CCT8, CELF1, CELF2, CETN1, CETN2, CETN3, CHD1, CLC, CLK1, CNOT4, DBR1, DBT, DDX19B, DDX39B, DDX5, DHX8, DKC1, DNAJB6, EDF1, EFTUD2, EIF3A, EIF3B, EIF3C, EIF3D, EIF3E, EIF3H, EIF3M, EIF4A3, EIF4G1, EIF5A, EPS15, ERH, FH, FLNA, GAK, GAPDH, GAR1, GBP2, GCH1, GCN1, GLS, H2BC21, HDAC1, HM13, HMGB1, HPRT1, HSP90B1, HSPA2, HSPD1, ISYNA1, KRIT1, LCMT2, MCM2, MCM3, MCM4, MCM5, MCM6, MDM2, METAP2, MIF, MORC1, MSH6, MT-ATP6, NCBP2, NMT1, NOP56, NOP58, NPLOC4, NR2E3, NTF4, PABPC1, PABPN1, PAIP1, PGM1, PLVAP, PNP, POLR2A, POLR2B, PRPF19, PRPF6, PRPF8, PSMC1, PSMC2, PSMC4, PSMC5, PTGES3, RAB2A, RAB6A, RAN, RANBP1, RAP2A, REEP5, RFC1, RFC3, RFC4, RFC5, RPA1, RPL21, RPL23, RPL27, RPL28, RPL29, RPL3, RPL31, RPL35, RPL36, RPL36A, RPL37A, RPL38, RPL4, RPL5, RPL6, RPLP1, RPN1, RPS11, RPS12, RPS15, RPS18, RPS19, RPS2, RPS21, RPS24, RPS25, RPS26, RPS27, RPS3A, RPS4X, RPS9, RTCB, SCFD1, SDHA, SEC13, SEC24A, SEC61A1, SEC62, SEC63, SF1, SF3A1, SF3A3, SF3B3, SMARCA1, SMC1A, SMC3, SNRNP200, SNRPA, SNRPD1, SNU13, SRP19, SRP54, SRPRB, SRSF12, SRSF4, STK3, SUCLG1, SUMO1, TCP1, THOC2, TMEM171, TOP2A, TPT1, TRA2B, TRAF3IP2, TSN, UBA1, UFD1, UPF1, UQCRC1, UQCRC2, WIPI1, WNT2, WTAP
